Paper: PMC9577326
Gene lists read by software from the paper's tables and supplementary files (Rummagene). Names were converted to human gene symbols, whatever the organism studied; row order is not kept.

Column: DataSheet_1.csv--Sup_table_1_Univariate_Cox_regression_of_COL10A1_related_immunomodulators
Caption: based on the above genes. Fourteen genes were demonstrated to affect patients’ outcome ( **Supplementary Table S1**)  Click here for additional data file
Genes (14): PVR IL2RA TIGIT CD48 ICOS CD244 PDCD1LG2 LTA CD86 TNFRSF9 CD96 HHLA2 TMIGD2 HAVCR2

Column: fonc-12-1007514.nxml--Gene_symbol
Caption: downregulated genes and 839 upregulated genes, were screened between normal and tumor tissues ( **Table 2**)  Multivariate Cox regression of COL10A1 related immunomodulatorsCD244CD96HHLA2PDCD1LG2TMIGD2
Genes (5): CD96 CD244 TMIGD2 HHLA2 PDCD1LG2
